Gene lists read by software from the paper's tables and supplementary files (Rummagene). Names were converted to human gene symbols, whatever the organism studied; row order is not kept.

Genes (9): CD19, CD22, CD33, EGFR, ERBB2, TACSTD2, TF, TNFRSF17, TNFRSF8
Column: DataSheet1.docx-0-Target

Genes (9): CD276, CD33, CDH6, DLL3, EGFR, ERBB2, ERBB3, MET, SLC34A2
Column: DataSheet1.docx-1-Target

Paper: PMC12715376
